Paper: PMC7394592
Source: Rummagene, which extracts columns of genes from supplementary tables. Genes are given as human symbols even where the study used another organism, and not in the table's order.

Column: pgpm-13-227.nxml--Gene
Caption: indicated our recommendations for clinical decision-making with regard to surgery, radiation and systemic treatment (**Table 1**)  Common Genes and Clinical RecommendationsBRCA1/2TP53CDH1PTENMSH1, MLH1, MSH6, PMS2, and EPCAMPALB2CHEK2ATMBRIP1
Genes (7): CHEK2, ATM, PTEN, PALB2, CDH1, BRIP1, TP53
